Paper: PMC12215697
Gene lists read by software from the paper's tables and supplementary files (Rummagene). Names were converted to human gene symbols, whatever the organism studied; row order is not kept.

Column: fmicb-16-1614705.nxml-Table_2-Characteristic; fmicb-16-1614705.nxml-Table_3-Characteristic
Genes (6): DAO FABP2 IL1B IL6 IRF6 TNF
